Paper: PMC7333265
Gene lists read by software from the paper's tables and supplementary files (Rummagene). Names were converted to human gene symbols, whatever the organism studied; row order is not kept.

Column: 12885_2020_6885_MOESM2_ESM.xlsx-Sheet1-Unnamed_0
Caption: The expression of 1**2**  Additional file 2: Supplementary Table S2. mRNA expression data (RNAseq; RMA, log2) was downloaded from the Cancer Cell Line Encyclopedia for genes involved in pyruvate uptake (SLC16A1, SLC16A7, SLC16A3, SLC16A8, SLC16A4), mitochondrial transport (MPC1, MPC2) and metabolism (PC, PDHA1, DLAT, PDHX, LDHA) for the 11 breast cancer cell lines used in our study. Cell lines that display increased CB-839 IC50 in the presence of pyruvate and associated P-value are also presented
Genes (12): SLC16A8, LDHA, PDHX, SLC16A7, MPC2, PDHA1, DLAT, MPC1, SLC16A1, SLC16A4, PC, SLC16A3
